Paper: PMC8567025
Source: Rummagene, which extracts columns of genes from supplementary tables. Genes are given as human symbols even where the study used another organism, and not in the table's order.

Column: Table_1.DOCX-0-Hearing_Loss_Etiology
Caption: of causative genetic variants identified in the patient sample can be found in the **Supplementary Material**  Click here for additional data file
Genes (8): POU3F4, TMC1, CDH23, GJB2, MYO15A, ESRRB, TMPRSS3, MYO6
